Paper: PMC4609774
Gene lists read by software from the paper's tables and supplementary files (Rummagene). Names were converted to human gene symbols, whatever the organism studied; row order is not kept.

Column: BMRI2015-835934.nxml--Molecules
Caption: consented to detect EPCs in peripheral blood as VEGFR2+ or KDR+ (see below and **Table 5**)  Surface markers used in EPC identifyingCD34VEGFR2CD133CD31CD146VWFeNosE-selectinC-kitCXCR4UEA-I
Genes (8): PECAM1, CD34, PROM1, KDR, CXCR4, MCAM, VWF, SELE
